Paper: PMC9562917
Gene lists read by software from the paper's tables and supplementary files (Rummagene). Names were converted to human gene symbols, whatever the organism studied; row order is not kept.

Column: fimmu-13-1001255.nxml--eGene_symbol
Caption: expression of 48 eGenes was decreased in women with endometrial infection (FDR < 0.2, **Table 4**)  eGenes with decreased expression in women with endometrial infection, and their corresponding cis-eQTLs and chromosomal locations (mediation test FDRa<0.2)AKAP13CASP7CD151CEP152CLDN23CNOT7COL6A1DCP2EEF2EIF6ERP29FCRL3FGD2FUCA1GALGLIPR1HCG4HLA-DPB1HLA-DRB4HTR6IQGAP2IREB2ITIH4KDELC1KIAA0562KYNULYZMGST3MIR376CMLKLMRFAP1MYO5CPECIPKD2L1QRSL1RAP1GAPRNASE6RPRD2RPS23SGCESNX7SPRR2GSULT1A4TRIM44TRIM49TXNDC3UBE3CZMAT3
Genes (46): KYNU, LYZ, DCP2, SULT1A4, HLA-DPB1, EEF2, MYO5C, COL6A1, GLIPR1, GAL, CLDN23, UBE3C, POGLUT2, FCRL3, EIF6, NME8, ITIH4, CNOT7, TRIM49, RPS23, ZMAT3, CEP104, FGD2, RAP1GAP, SPRR2G, MRFAP1, HLA-DRB4, RNASE6, AKAP13, SNX7, CASP7, PKD2L1, IREB2, SGCE, TRIM44, ECI2, FUCA1, ERP29, CEP152, HTR6, MLKL, QRSL1, MGST3, CD151, RPRD2, IQGAP2
